Source: Rummagene, which extracts columns of genes from supplementary tables. Genes are given as human symbols even where the study used another organism, and not in the table's order.

Genes (7): C2, C3, C4A, C5, C6, C7, C9
Column: main.nxml--Nr
Caption: MetadataC1C2C3C4C5C6C7C8C9

Paper: PMC9520073
